Paper: PMC9442791
Gene lists read by software from the paper's tables and supplementary files (Rummagene). Names were converted to human gene symbols, whatever the organism studied; row order is not kept.

Column: pr2c00203_si_006.xlsx-TableS5_AllKinaseActivity-Table_S5_All_Kinase_Activity
Caption: pr2c00203_si_006.xlsx
Genes (47): TTK, MAP2K7, CDK4, PAK4, IKBKB, MARK2, GSK3B, ATM, PRKCI, MARK1, EEF2K, PAK1, AURKB, CDK2, CHEK1, MTOR, CDK5, MAPK3, CSNK2A2, CDK1, MELK, ATR, CHEK2, MAPK12, CDK9, STK4, MAPK1, TLK2, PRKDC, ULK1, ARAF, CDK7, PRKACA, DYRK2, CDK6, MAPK7, MAPKAPK2, RPS6KA1, CSNK1D, RAF1, PLK1, CLK1, AKT3, CDC7, DYRK1A, PDK1, GSK3A
